Source: Rummagene, which extracts columns of genes from supplementary tables. Genes are given as human symbols even where the study used another organism, and not in the table's order.

Genes (6): ALB, MUC16, NAAA, TENM2, TENM3, TENM4
Column: 12957_2024_3533_MOESM1_ESM.docx-1-Variable

Paper: PMC11445856
